Paper: PMC11311989
Source: Rummagene, which extracts columns of genes from supplementary tables. Genes are given as human symbols even where the study used another organism, and not in the table's order.

Column: ijms-25-08043.nxml-Table_1-Gene
Genes (6): GAPDH GDF2 BMPR2 TGFB1 BMP10 AQP1
